Source: Rummagene, which extracts columns of genes from supplementary tables. Genes are given as human symbols even where the study used another organism, and not in the table's order.

Genes (20): AKT1 ATF2 BCL2 CASP3 CCND1 EGFR IL1B IL2 IL6 MAPK1 MYD88 NFKBIA NOS2 NOTCH1 PTGS2 RELA TGFB1 TLR4 TNF TP53
Column: ijms-25-10259.nxml-Table_2-GeneSymbol

Genes (20): AKT1 CREBBP CTNNB1 EP300 ESR1 HRAS JAK2 KRAS MAPK1 MAPK3 MAPK8 NRAS PIK3CA PIK3R1 PTPN11 RAC1 RPS27A SOS1 STAT3 TP53
Column: ijms-25-10259.nxml-Table_3-GeneSymbol

Genes (20): AKT1 CASP3 CASP9 CCND1 CDKN2A EGF GPT GRIN1 HMOX1 HNF4A IL1B IL2 IL6 MAPK1 NOS2 PPARG PTGS2 TGFB1 TLR4 TP53
Column: ijms-25-10259.nxml-Table_4-GeneSymbol

Paper: PMC11476789
